Paper: PMC2360139
Source: Rummagene, which extracts columns of genes from supplementary tables. Genes are given as human symbols even where the study used another organism, and not in the table's order.

Column: 6603692a.nxml--Unnamed_0
Caption: ∼5 Mb region (53.95–59.02 Mb) and contains 29 genes with known function (Figure 1, **Table 3**)  List of the 29 known genes located in the 5 Mb minimal region of amplification at 17q23 and their minimum, maximum and median expression levels in 26 primary breast tumoursSEPT4TEX14RAD51CPPM1ETRIM37FAM33AYPEL2DHX40CLTCPTRH2TMEM49TUBD1RPS6KB1ABC1CA4USP32APPBP2PPM1DBCAS3TBX2TBX4BRIP1THRAP1TLK2MRC2CYB561ACEKCNH6WRD68
Genes (27): ACE, APPBP2, BCAS3, BRIP1, CA4, CLTC, CYB561, DHX40, KCNH6, MED13, MRC2, PPM1D, PPM1E, PTRH2, RAD51C, RPS6KB1, SEPTIN4, SKA2, TBX2, TBX4, TEX14, TLK2, TRIM37, TUBD1, USP32, VMP1, YPEL2
